Gene lists read by software from the paper's tables and supplementary files (Rummagene). Names were converted to human gene symbols, whatever the organism studied; row order is not kept.

Genes (1667): CFAP53, RAB11FIP4, ADAM22, ZNF555, SMAD9, CFAP47, GDF15, LRP1, EN2, DQX1, LMO3, NFATC2, LRGUK, NEUROD2, NES, HSPA1B, THBS2, SLIT3, ANK3, TPRA1, SIGLEC15, KLF6, PCDHGB4, FZD9, PDPN, RBKS, SHC2, ARVCF, HMGB2, KRTAP5-9, NDUFA13, LUM, ZSWIM4, CTTNBP2, PCDHGA5, TCF19, CMPK2, C19orf38, GCHFR, TNNT2, SHISA9, PILRA, CDCA7, SLC16A2, C7orf57, PSG6, HRCT1, TESMIN, HPSE, C10orf143, TUBB1, KRT19, TNFRSF11A, THSD7A, SOWAHA, HCRTR1, TM4SF1, PRSS37, FBLL1, INCA1, NLRP9, USP36, KCNB1, SCEL, MPZL2, BHMT2, MDFIC, GPD1, RNASEK, ACOX2, SNX31, KLF10, GNMT, ANXA9, GOLGA7B, LOC102724560, LPAR5, PCDHB6, MAFG, PRKRIP1, KITLG, MED30, TNFAIP3, CFAP65, PRRX1, GRIP1, CDKL3, CCNA2, CXADR, GNG3, PRDX1, BAG2, ZNF205, CCDC38, B3GNT7, SACK1D, P2RY6, TRAF1, DCST2, ICAM2, DTNA, CCDC171, MT2A, WIPI1, KCNC1, TM4SF18, SLC2A12, NBPF10, SEC11C, TNFRSF10B, FLCN, ZNF425, METTL27, ZNF331, PTMA, BCO2, WDR76, CABP1, ULBP1, CSF2RA, SPAG8, LPAR4, UBAP1L, EPHB1, SEMA6A, LIN37, CALML6, LPXN, SLC38A3, H2AX, XBP1, COL26A1, H2BC9, CYB5A, TNS2, GPR17, GPR39, PSG7, CACNA1H, GALNT5, E2F7, GOLGA2, CA12, PRDM16, SDS, OR10H1, SMIM10, PRKG2, WDR74, PRIMA1, ACTG1, ARMH1, TXNDC12, DBF4, HKDC1, ZNF695, RAB27A, RASGEF1B, SPNS2, FABP4, IL18R1, KLK14, SMCR8, NAP1L2, C16orf86, ZSWIM8, CFAP43, ATG101, EXD3, GALNT18, SUSD1, ZMAT3, THNSL2, BUB1, SLC22A1, CBARP, SPTLC3, BLACAT1, PPFIA3, THOP1, SNAI3, QTMAN, PLCH1, ACAP1, ZACN, ZNF83, ADGRF1, SFRP1, KIF20A, ZNF488, LNX1, LMO1, CLMN, LRRC73, PKIA, NEU1, CYP46A1, PCDHGA1, CPAMD8, PSG3, TMEM37, RCAN2, NANOS3, ACY1, OR13J1, ING1, KNSTRN, EMP1, SPACA9, DNAI4, FES, NTN5, PCDHA10, GABRD, SPATA32, TMSB15B, CIART, KLHDC7B, BTG1, FERMT1, ENTREP1, SYP, LTO1, SACK1E, NSDHL, MAML3, DCAF4L1, ARHGEF2, C11orf42, MKI67, RASSF1, ADAMTS6, BACC1, YBX2, UPK3B, ZNF554, CAVIN2, FAABTP, TAF7L, SERPINF2, GRHL1, EPM2A, BCL2L15, DMGDH, DIXDC1, GREP1, LSMEM1, YJEFN3, PSCA, FAM209B, SLC26A4, LNP1, SDK2, CPEB1, FAM86B1, CIMIP2A, LIMS2, WAS, PANO1, WDR19, GPRIN3, NAT9, LAD1, SEC31B, PDE4B, WDR93, TRAM1L1, CLDN9, SPC25, ITGB7, MYL5, PIGB, EFCC1, SLX9, CENPI, NPW, PCDHB7, ABTB2, SMIM30, THAP10, AKR1C2, RNASEL, CEACAM20, CILP2, CDK1, NOXA1, LGI4, CGB8, MEX3A, RASA4, NDUFA7, HERPUD1, CREB3L1, MSANTD1, TSPAN1, TMEM91, TRIB3, GGACT, ITGA4, STAP2, RELL2, ALG1L2, CDC25C, OSCP1, LHX9, MMP14, APOBEC2, BRSK2, ICAM1, KCNC3, CCT6B, EID2B, SAMD10, NRP2, VAMP5, DERA, KIFC1, GOT1, AOC2, LHX1, ZFPL1, TRIM54, TLR6, CXCL8, PDZD9, WARS1, KCNG1, VWA3A, LTB4R, NLRP3, NPIPB6, APCDD1L, CRYM, PDE11A, BEX2, PDE3A, POLR3D, C9orf50, MBNL3, CDKN2C, DNAH11, DUSP8, CEP57L1, PSG8, CIMAP1B, CEP70, TM7SF2, SLC26A7, VEGFA, ASB2, TMEM151A, TNFAIP8, SPTBN2, INSYN1, SCG5, ANKRD42, MFNG, ANKK1, PIWIL4, TNFSF12, PSORS1C1, CGNL1, NPIPA7, FGD6, TACR1, CREBRF, FAT4, RHEBL1, FIGN, SLC6A9, NALF2, ABAT, NRSN2, RNF207, SPIB, ATF3, RIN2, TNFRSF11B, GABRE, PCDHB8, SQSTM1, IL15, SNAI1, SPEF1, FAM86B2, MIPOL1, H1-0, RUNDC3A, LENG1, PDE6A, SPAAR, FBRS, MILR1, PRKCZ, TGIF2, ZDHHC11, SLC25A34, MAP2K6, CDHR5, CDC20, CDH5, PLK5, IL1A, DSCC1, BATF2, DNAI3, RBP2, SMOX, C1GALT1C1L, INHBB, S100A14, COL17A1, TRIM14, TNNI3, KANK3, CISH, LBHD2, GEM, SLC14A2, JCAD, FDXACB1, GNGT2, ANKRD44, RARB, ACTA2, DCAF10, PI16, HSP90AA1, DLGAP3, PIMREG, WNK4, HSPA9, TESK2, SAG, BCDIN3D, NR4A1, ADAMTS10, SMPD3, CDHR2, CHRM4, CRABP1, PHF24, TJP2, ADAMTS13, PTGER3, ANLN, BZW2, CCDC174, MOK, MINDY1, PREX2, RUSF1, SNX7, CCN5, NGFR, DAAM2, TRAPPC6A, VANGL2, CARNS1, FOXS1, MAP1LC3B2, CHML, AARS1, H2BC13, TTLL9, PLK2, ADM2, PCDH17, PLA2G10, MALL, EBPL, GADD45A, SH3BP1, LTK, BTN3A2, ZNF512, VMO1, TLR3, TSSK6, PYGM, ERN1, AVPI1, RDH12, DEXI, IL36G, CFAP184, RHBDL1, TRPC6, HLF, MEIG1, LMO7, LDHA, SYK, ARHGAP11A, LEAP2, CDCA2, TMC6, AP3B2, C3orf18, SMC1B, SDCBP2, LAPTM5, CCDC188, EZH2, DEPDC7, CELA2B, WDR97, PRR22, EPDR1, DNAH9, CDKN2AIP, GDPD1, SH2D5, SLC13A3, POTEF, HES6, POU3F2, OSBPL2, ALK, KDM6B, CLEC11A, COLEC11, HAS3, KLHL14, TMEM86B, DNAH6, POSTN, DUOXA1, CGB5, PTP4A3, CLIP4, WNT5A, PATL2, DHCR7, IFITM3, BGN, GNG11, BTN3A1, SFN, SEMA4A, LXN, SLC4A11, ALAS2, FUT9, STIMATE-MUSTN1, ITGB6, PCSK4, MAT2A, RNF25, ZNF69, TMEM42, IGFBP1, FLACC1, MMP2, LIAT1, CSF2, RASSF2, ACY3, PRODH, SSUH2, VSNL1, WSCD1, GLUD2, LRRC38, OTUD7A, PYCR1, TIGD3, NR3C2, RASL11A, AMTN, GPM6A, NMNAT1, SLC25A18, SPC24, PHF21B, EPHA4, SGSM1, CCDC62, GSDMB, DTX3, PMAIP1, XKR4, NHLRC1, GPR132, KIAA0040, ERFE, MMP10, ISYNA1, PCDHGA2, HAP1, ETFDH, MROH2A, PCSK9, TMEM92, ZNF829, ARRDC3, MAB21L3, PCDHGB2, ZNF598, SELL, NGF, SLC40A1, PPP1R35, MEF2B, GRAMD1C, VTN, GPS2, AOPEP, PRELID3A, GBP3, EFNA2, TF, CCN2, POLR3G, KRT17, TMPRSS4, CRYAB, CHPF, RUMY2, TBCE, BCO1, TRIM66, GULP1, USP44, DMBT1, PLEKHH2, VAV3, CYP27B1, OLFML3, MAJIN, SPRY1, NHLH1, ADAMTS14, MARCKS, PPP1R36, SEC14L2, LRRC37A3, C19orf81, OPTC, LHX2, MVD, SLC4A8, MBLAC1, MTHFD2, DYNLT2, IL27RA, DGKE, INSYN2B, STEAP4, COL8A1, EIF1, INAVA, HTR2B, SLPI, FBXO15, ZBTB21, SHISA2, TNS1, IL20RA, SHC3, CFAP119, CLDN16, CENPF, TSC22D3, SAMD9, YJU2B, TXNIP, SLC9A4, IL21R, THPO, METTL25B, NLGN4X, CFAP210, N4BP2L1, DNAL4, PCDHB10, IL6, DPYSL4, SMAD6, DUSP5, DOC2A, RBMX, GPSM3, FABP3, NDST3, PSPN, PIK3AP1, OR2H2, FLRT3, FSTL4, ADGRF4, CLDN4, SLC39A5, ADAM19, ITGAX, DCAF12L2, DSC3, IRS2, CTSV, IL22RA1, ERCC6L, CDKN1A, SARNP, FAM43A, GRK7, STX1B, TDRD6, POU2F3, PAAF1, NEGR1, FN1, KCNQ1, LY6K, SPOCK2, LRFN5, SCGB2B2, WWTR1, BBOF1, PPP2R5B, SIGLEC10, GOLGA8Q, DNER, ACTBL2, TCEAL8, GABRQ, ASPDH, SLC5A12, DFFB, RND3, GPER1, NAV2, ALOXE3, PCDHGB3, SGCA, TSPAN10, FOSB, CILP, NDRG2, CALM3, KIF17, TNFSF13B, MYO5B, SUSD5, OARD1, PMP22, KCNJ16, ADGRG2, C1orf162, UPP1, DEF6, LRRC17, ANGPT1, FOXA2, FBXO36, GLIPR1, GJA1, BRICD5, PLEKHF1, TMEM81, CCDC17, CFB, RHCE, HCN4, EFCAB12, ERVMER34-1, PHGDH, TAS2R5, SEL1L3, ENPP3, PDE7B, NMUR2, F2RL2, OAS2, FCGBP, LAMB3, SYTL5, MYO1A, TGM4, MUC13, PTK6, SAMD9L, CPEB2, COXFA4L2, SLC22A7, LMO4, SEC14L3, FNDC8, ERVV-2, ESRRB, SLC10A4, EML6, CASP1, GNG2, RAET1E, MYO7B, BMP4, CHST8, PTGER1, ITGA2, ETV7, DNMT3B, LMF1, CTSC, TAS2R4, HRK, MYH7B, DNAH12, CRYBG1, PCNA, SAMHD1, SALL2, HGD, LMCD1, KRT80, GATA6, HEMK1, CARD6, CD83, GCNT1, TINCR, CPO, ZNF556, LTA, SYT8, SMOC1, AREG, CYP27C1, CPLX1, NR5A1, MMP1, DOCK2, GRIK5, ZNF718, TST, NOXRED1, MRGPRF, CFH, NPDC1, DTD2, FAM111B, KPNA2, PTGS1, KIAA1549L, LRG1, SCX, CEBPB, KCTD19, FOXD4L1, EPHA5, TCAP, DNAJA4, NFIL3, CFAP69, RIMS3, SAT1, CCDC198, CYP2W1, FAM180A, BDH2, PCDHB11, INO80B, JADE2, CATSPERG, ZRANB3, HOXA9, BTD, SLC7A6OS, FAM161B, LPCAT2, RSPH10B2, PNLDC1, DNAAF8, FGF5, PPP1R15A, CAPG, DNAJB9, ASNS, SLAIN1, KLHL24, LGI2, SYCP2L, SLC16A8, SERPINA6, XPNPEP3, POU2F2, PTTG1, PCDHA3, BLOC1S3, MSN, PAIP2B, HOXB8, AACS, CDK15, PRKCB, PCDHAC2, ADAM28, PTN, EPS8L3, HRH4, AFAP1L2, CAMK2N2, LYNX1, IFITM10, SMTNL1, TRHDE, TRIM29, SH3RF2, KIF4A, CYP51A1, ACR, OR2T8, C19orf18, ZBED2, SUN3, F2, ELK3, ARHGAP4, NPIPB2, SPATA31E1, TTYH1, MOBP, NR1D1, TMEM121B, INHA, FRRS1, UBXN1, IL1R1, CARMIL2, CACNA1D, KLHL21, IKBKE, LDAF1, MPPED2, DNHD1, MCM6, SOX30, POFUT2, PROCR, PRDM1, KBTBD7, CDH3, PIWIL2, KBTBD11, H2AC11, SMIM29, TUBA1B, RBCK1, IGSF11, ENDOD1, MTHFR, HSD17B7, TBC1D10C, ID1, RBP4, LANCL3, SLC14A1, RAPSN, NOX4, SLC44A4, GIP, TMEM17, SULT1A2, BCL11A, LARP6, C22orf23, PIF1, NLGN1, ASIC2, UNC5CL, CHMP1B, ZNF843, USP6, COL1A2, PSRC1, ZAP70, IFIT1, B3GALNT1, EDAR, ZBED8, SOWAHB, PAX6, BICDL1, TRMT1, CERKL, LMNB1, GUCA1B, DTWD2, TIPE1, PCDHA5, SNORC, KMT5A, MYOM3, FBXO5, CARS1, CDH6, FXN, SUSD4, MST1, SLC67A1, REELD1, RNF125, DNAAF11, SNAP91, IL3RA, PCDHGB1, SAXO2, CHGB, PSG11, PLEKHA6, RASSF9, ZNF48, ALDH3A1, GRM4, TENT5C, POPDC3, CLCN6, CILK1, IFT27, CFAP70, HACD4, MIOX, ADCY1, TMEM79, PPM1E, DOK7, BMX, RHOJ, MUC5AC, TRIM59, PKD1L1, SBSPON, IL13, COBL, PLPPR3, MXD1, SH3TC1, SH3GL2, MUC4, RTL3, ZG16B, GNG13, SRPX2, PRKG1, YY2, CDC42BPG, ZNF521, CCDC154, SYT11, NDC80, PLA2G4C, IGFBP3, SNCG, DUSP9, IL20RB, PAQR6, TRIM73, CCNE2, ABCG4, CNTNAP3, BBS1, RSPH1, KIF26B, AEN, STC2, TBC1D3L, PSG2, RAB24, SLC12A8, ZNF2, AP5Z1, SLFN5, SCN3B, TMPRSS9, RUMY3, NCAPG, SLC16A9, TECTA, ZNF773, PDE4A, NOTCH3, CHAC1, CCDC68, DNAJB2, HPD, CRYBB3, PSG9, KCNN4, SAA1, PRSS51, ATP4A, SLC23A3, INAFM1, GPLD1, TBC1D17, EMX1, FBXW10, FAM13A, CLGN, CCDC9, ERVW-1, CD177, PRELID2, MEIOB, TERF1, SLC49A3, ALB, STMN1, ASIC3, PDGFRB, NT5C, TMEM88, ZNF547, TNXB, BBS9, ART3, DRICH1, NME4, DKKL1, IFITM1, EXOC3L2, OIT3, ZNF486, EEF1AKMT4, TMT1B, HPX, FUT3, C2orf66, ANK1, MLKL, ARHGAP39, SCN4A, C1QTNF1, STRC, TLL1, ZGLP1, CDH23, SHBG, SACK1A, LRIG3, KIT, SELENOS, SPMIP6, RRP12, MRLN, PRAM1, NPIPB8, TSPO2, ARHGDIB, TCF4, SLC43A2, NKPD1, BAALC, RESF1, FBF1, PCDHB13, CCDC200, DEPDC1B, IGFN1, MORN1, TIGAR, DUSP19, CCNB1, CFTR, CDH18, SYNDIG1L, SEZ6L2, DDIT4, TUBB4B, VEGFD, ARHGAP24, NTNG1, TENM2, MROH8, ERICH6, TUBB, CREB5, HMGCL, NUPR1, MXRA5, SHISA3, CCDC9B, SERPINB5, MAL, DYRK1B, IFI44, RNF112, SGO2, DMWD, PCDHGB5, SLC9A5, MAFF, ZNF57, RUMY1, GRPR, APOBEC3C, PCDHGA6, KLF9, DCAF12L1, GIPC3, ELL, HOXB5, SNAPC1, ARC, MAP1LC3B, NOSTRIN, MAN1A1, TMC5, SHMT2, VAV1, FRK, HCAR1, TCEA3, FOXH1, ITPKA, OPRPN, TAT, KCTD4, TMPO, AURKC, ARHGEF39, CCDC170, LCN2, SYTL4, PIP4P2, ZNF169, SESN3, PCDHB5, FGD3, ASIC1, AKAP5, MKNK2, C1QTNF2, RBFOX3, PECR, FEM1A, KCNK3, ANKLE1, PCDHGA8, BOLA2B, CHCHD10, PDZD2, TRPM8, ZNF550, KIAA1586, AMDHD1, TMEM198, SAA2, PCDHB3, SPIN4, LAMA4, SPDL1, CARD9, ACSL5, DAGLB, DMRT2, TGM1, P2RX6, DPYD, PRKAR1B, CMKLR1, HMCN1, THEMIS2, C1orf116, HPGD, BEST3, PEAR1, COL23A1, SCARA3, ST3GAL5, CASS4, GBP2, MANSC1, SLC25A20, AK8, OSCAR, FZD2, SLC43A1, IGF2BP1, F10, KLHL13, DLGAP5, EDARADD, RAB4B, PROS1, PPP4R4, ZC3H3, CARD14, ST8SIA6, PDGFC, PPCDC, IL1R2, PCDHB12, FAM184B, KCNK12, SLC26A2, CLTRN, H3-5, PLK1, HNMT, BPGM, SLC4A9, FAM151B, H3C10, KICS2, PLEKHG4B, PCDHA2, NIBAN3, S100A2, TGM2, ZNF396, RFX1, E2F8, PROM2, ERAP2, TMEM255B, DORIP1, PSG4, TREX2, KRT15, ARRDC4, CLIC3, MMP13, FCER1G, DOCK8, LGALS1, NTN4, PPP1R42, STKLD1, BMP7, HHIP, EPAS1, BEND3, CAVIN3, TNFSF10, SLC34A3, SLC5A3, FPGT, GRB14, CCNB2, PAN2, NAPEPLD, SMIM23, WDR72, GUCY1B1, LST1, PRR11, WNT11, MRPL23, MANEA, CYP24A1, KLF4, SCIN, SCN1B, DZANK1, RRM2, GPR35, CBX4, CORO1A, MAP7D2, CBS, SPMAP2, NPIPA2, SERF1B, GTF2A1, CYP21A2, ANKRD24, SERPINE1, MRPL10, PLD6, GBP4, PPAN, FYN, ZNF385D, AOC3, RGS9, TUBA1C, FXYD2, TAC3, NUP210L, TMEM187, SLC3A2, CDCA3, EMC6, RGS16, PCDHGC5, C4A, CCL28, SBK1, POMZP3, P2RY2, TRAPPC5, ZNF622, FDFT1, YIF1A, GALR2, KCNAB3, HSPA2, CRISPLD1, NFKB2, RASSF5, RP1, GPT2, OLFML2B, B3GALT5, RELB, THBS4, MTG2, SOX18, ACRBP, UNC13A, IZUMO4, SEMA3A, USP18, KHK, KIF5C, ALDH5A1, AXIN2, NPTX2, CENPE, IKZF3, GHR, SLC47A2, TTPA, PRRT2, TSPAN15, TBC1D3D, NFKBIB, ALOX12B, NFYA, PLGLB1, BCL2, B3GNT6, CEBPG, CXCL3, ASPM, PPM1M, SLC12A3, TRIM74, MICA, INHBA, LRRN1, PRR15L, NREP, C5AR1, GLI1, RNF212, NTF4, EPHX4, GBP1, HSPA8, FAM209A, DNAJC6, GALNT12, TBC1D26, MFSD2A, OR2AT4, STYK1, L3MBTL3, IGF2BP3, SHLD1, SYNE4, STX3, ZCCHC7, ZC3H12D, GRIN3B, CD14, DDN, ODAD4, UCN, SH3BGRL, CLIC5, LTB4R2, STX1A, EFEMP2, CHRNE, DRD4, SAXO4, IL17RE, ARSB, FLOT1, KIAA1755, TMPRSS6, VSTM2L, OAS1, IGIP, MIB2, LOXL1, CDH11, SESN2, WNT8B, CCL2, WHR1, MPV17L2, CXCL2, DRC5, WBP1, DDIT3, SLC25A29, ADAP2, YARS1, P2RY11, NHEJ1, HFE, ERICH2, SLC25A38, SMTN, GPRASP1, SLC35G1, GTPBP2, CLBA1, GLP2R, PCDH18, LRRC4C, TMEM31, ANO2, C5, AOX1, CCDC74B, NCAPD2, C1QTNF4, PDE2A, MYH15, CELSR3, OVGP1, ZDHHC11B, DNAH10, DLL4, FER1L5, C4B, STXBP6, FLT4, RAB3IL1, HES2, DEDD2, KRTAP5-10, MPV17, EVA1C, CNGA1, ROS1, SLC1A3, NR4A3, IL1RN, SPATA1, PRRG4, SLC25A42, PABPC4L, GLI2, PINX1, PSG5, CCNF, IL23A, EOGT, C19orf73, ANP32E, PEX6, STK32A, PRPH, NPTX1, NAP1L3, COL11A2, RUMY4, NOG, COL1A1, ZNF837, SPNS1, MAP3K15, BMP8B, SLC4A1, DUOX2, C16orf96, APC2, TRIM22, NECAB2, STX5, PCDHB2, TTLL11, TIMM44, ZNF860, TMEM106A, PEX11G, ACTB, ANKRD1, STAC3, MEIS3, SACK1G, TOP2A, TAL2, LZTFL1, PLA2G6, MMACHC, C19orf85, PCDHGA11, SPACA6, SKP2, C2, ESPN, IHH, EFNB1, ZNF16, SLCO2B1, PROSER2, SOX9, SCG3, TMEM144, S1PR1, MAPK8IP2, CPT1C, ZDHHC14, PNRC1, UGT1A1, H3C3, TGM5, VGF, NPY1R, JUNB, KCND1, FAM227A, SHANK1, SLITRK5, UHRF1, GARIN5A, ASIC4, ZC3H6, ANO7, G0S2, PCDHB16, LRRC4B, VWCE, DPF3, TAF9B, SOX15, GALR3, ATP8A2, TCN2, NUDT15, HSPA1A, CD300A, CA13, ZNF483, HMGN5, SRGAP3, FBXL22, SNCAIP, MMP7, ZNF608, IKZF2, IGFBP6, CRPPA, KRT14, PLTP, SLC7A9, ANKZF1, MDFI, ARHGAP18, TCP11, EFCAB6, CLCN7, DHRS3, PCK2, GCNT3, DNAAF1, TRIB2, VWA5B2, LRRC3C, TEX22, PRRT1, PINLYP
Column: Table2.xlsx-FC_2_P_0_05-gene_name

Paper: PMC13266101
